Paper: PMC8803621
Source: Rummagene, which extracts columns of genes from supplementary tables. Genes are given as human symbols even where the study used another organism, and not in the table's order.

Column: mmc6.xlsx-Sup_Fig5A_genes_list-Genes_with_NFAT_binding_site_around_their_TSS_from_GSEA
Caption: Table S6
Genes (1998): EPN1, TGIF1, SOCS2, SFMBT1, RUNX1, LMO3, ZNF232, TSEN34, PHLDB1, ISYNA1, RNF133, C6orf136, CABLES1, CADM2, SDHC, IKZF2, WWOX, SEPTIN4, N4BP1, CABP2, MAN1A2, QTRT2, COL4A6, GREB1, HAUS3, ILDR1, PPP4R2, LDB2, ARRDC4, TRIM8, CRCT1, CEP41, PPP2CA, AIFM1, RASGRF2, IFT43, NF1, USP25, VRK1, SPTBN1, CCL4, TNNT3, SMAD5, ANXA10, GPANK1, TMEM125, ASIC2, FUZ, PDGFB, SCNN1A, COPS3, SOX14, EMX1, PCNX1, TGFB1, WFIKKN2, SPA17, FGF12, COL8A1, NR1I3, PTGER1, FAM117A, SAG, SREK1, RELA, CRTAC1, UBASH3B, EIF3D, HIF1A, MORF4L2, FERD3L, DES, RREB1, ENOX1, NFIX, AUTS2, DOC2B, KRIT1, IFT20, PELI2, TFDP2, PRF1, ADAM9, BCOR, EGR2, TECR, TEX26, DMP1, MARCHF5, HOXB2, PACSIN3, POFUT4, LIMK2, CALB1, DHRS3, JADE1, ZNF396, TUB, MIEF1, GPSM2, PTCH1, CNIH2, HOXB7, NRN1L, BLMH, AMBN, SND1, EBP, GIGYF2, CGRRF1, LRP5, STRIP1, DTNA, FLVCR2, FOXP2, CTLA4, CD72, FOXB1, LTBP1, UBQLNL, SYTL4, PTP4A2, POU2AF1, CALHM2, IPCEF1, PPP2R5E, ELF4, ARID4A, RNF128, CNTD1, SPP2, NUMB, MLF1, SCN2B, IL12B, TNFRSF11B, ETS1, RCAN2, TRIT1, GADL1, BMP6, HIGD1B, NAA38, CCDC91, EHD4, IL23R, CPNE1, PPM1B, APMAP, UNC5C, SERPINB10, IRS2, MYO1C, ARHGAP18, ACAP1, CHCHD7, MICU2, BNC2, DLL4, CLEC11A, WDR44, IL7R, SPP1, RASL11A, TNFSF10, C1S, LYRM1, LEP, RAP2B, RORC, ARMC12, EDNRA, TRIM37, ITIH3, TBX4, MTIF2, TBX3, GDA, PCDH20, APBA1, SMPD3, ZNF710, SAFB, PAX6, PTPRO, TWIST1, BRINP3, CCL2, CHD2, CCN1, ACER1, IL21, SCG2, RGL2, SLC6A5, ALS2CL, STARD4, IGFBP3, BMP4, INS, LRRTM3, UBL3, PCDH10, SCP2D1, KRTCAP2, KIAA0586, ALPK2, ITM2C, HDDC3, TRA2A, HOXC11, KCNJ2, MBNL1, PROK2, ACKR4, RAD23A, ALG6, NALF2, AOC2, APOBEC2, MREG, XPNPEP2, DICER1, VEGFC, HCAR1, HIVEP1, GUCY1B1, ANGPT1, TRIM47, SOS1, RAB6A, TRIM25, FSTL1, PCBP2, SPATA31H1, LRRTM4, ARHGAP5, ZMYM4, EMP1, PDGFRA, HMGCR, PICALM, PGBDF, C22orf31, ADAM12, EIF2B5, SPAG17, MITF, SKIDA1, TMEFF1, ESYT2, PAX3, GRK2, ARHGAP44, VANGL1, CACUL1, SENP8, AGBL1, ZMIZ1, CDKL2, ZHX2, CILP, PPARA, PCDHA11, HOXA5, SOX3, TMEM81, RNF38, FAP, SERPINH1, S100A10, UCHL1, NUP155, DIS3L2, ICAM1, FASLG, IL17F, PID1, RBMX, NPR3, MYH2, OTUD5, NR4A2, MAP4K3, IL1RN, CCNI, GNAQ, EYA1, IL11, KCND3, TADA2A, ADAMTS14, GFI1, HNRNPF, GABPB2, FBL, SLC27A3, COL3A1, NECAP1, BTG1, RABL6, IL23A, SCN2A, NFAT5, TLX3, CRY1, FUT7, IL13, NOL4L, STK26, CD68, MYO1E, ABRA, SCUBE3, ZNF124, SLC26A7, OR6C3, KCNJ1, ZNF277, C1orf116, ARMCX4, FBXW7, LPIN2, TIAL1, BAIAP3, ZNF593, EPC1, SORBS3, KCNN2, XPOT, MECP2, CNN1, DNASE2B, HMGA2, KCTD6, WNT5A, MYH8, PTGES, USP12, ARIH2, NDUFC1, ITGA8, LURAP1L, PPT2, ORMDL3, PLCL1, ELMO1, PDLIM5, SMARCA2, RNF41, BCL2L14, DDC, ERCC8, KMT5B, ZNF502, RBM39, GAL3ST3, ADORA1, PGRMC2, TULP1, IGSF3, GABRE, DEF6, MEIOB, IL25, PCSK7, CAPG, CFAP68, CARTPT, CEP15, ARHGEF12, SPMIP6, KLHL24, INPP5F, RNF220, KAT14, GTPBP1, H2AC20, ZNF430, POLG2, PRKD2, FZD7, NNAT, NUFIP2, UBE2W, VWA1, ZMYND8, PPFIA2, TSGA10, ERBB3, CRISP1, MRPS18B, VCAN, SOX21, SLC38A2, ATP5MC1, TOB2, HHATL, BDNF, ESRRG, WNT3, ZFHX3, FASTKD2, PHKA1, CTSK, HNF1B, KRTAP17-1, RBFOX2, DDX3X, SLC16A11, PIK3R3, BTBD10, CTNND1, ABLIM2, VPS37B, TBC1D8, FLOT1, CSAD, FXR2, NIM1K, ANP32E, COTL1, MAP2K3, PODN, NDP, EGFLAM, AQP4, C3orf62, TSHB, DSG3, NFIA, RUNDC1, USPL1, PUM3, CAPN6, MAGIX, ELAVL4, NEK10, TCTA, PCDHA6, MAST2, HSPG2, KATNAL2, CCDC14, KRT25, ALKBH6, ATP2B4, FTH1, CCL5, NBEA, STEAP2, RCOR1, PPM1K, ARHGAP29, FOXF2, FEZF2, SIPA1, ADCY2, CNOT1, CTAGE4, IL2, ARL5B, MAGED1, FLI1, SOSTDC1, CCDC6, FST, RASAL2, RBM12B, NINJ2, SLC43A1, CORO1C, GPR158, CDK6, ORAI3, LUZP1, ANKHD1, GDNF, TMEM38A, TRDMT1, NT5C2, ZC3H13, DNAJC13, POLR2C, WARS1, SORT1, NSD2, NMB, TNFRSF1A, GAP43, CFAP70, CCN4, GNB1L, SPATS2, HOMER1, KCNH5, NR2F2, DAAM1, DONSON, HCFC1R1, COL27A1, IBSP, GAS2, RERE, LHX1, NHERF1, ANKRD28, PSMB5, SNX15, NEDD4L, TBX5, KYNU, SOX2, IQGAP3, ACLY, KLHL3, BICDL1, PLOD2, UBR5, FAM120C, SH2B3, GKN2, DGKA, OGT, PCSK6, DGKG, FGF7, DPYSL2, ABRAXAS2, FLT4, MMP3, CFAP57, UNC79, CYFIP2, ATP2B1, SYNRG, CTHRC1, MOBP, ETV5, RTKN, POFUT1, CCDC3, NPEPPS, TENT5A, SATB2, RALYL, GRM8, KCNH7, XPO1, GTF2E1, FAM170A, ZNF431, SLC35A2, JAKMIP1, RARA, VAMP3, KIRREL2, BCL11A, ZNF420, PBXIP1, TREX1, NECTIN1, EAF2, JARID2, HNRNPD, ZKSCAN8, CAB39L, CAD, POU4F3, HOXA13, C8orf82, BCAP31, IRF1, MYO19, POU2F3, ZNF296, SMC2, FOS, MAP4K2, STC2, DHH, TPM1, IFT22, DOCK4, RPL23A, SSTR5, IL5, STAG1, SYNE2, SEMA7A, ANKRD35, TMC1, BMI1, KMT2A, SACM1L, AQP2, KLF14, SLN, ARL6IP5, C9orf72, ESRRB, YWHAQ, ZFP36L1, TUBB6, RALY, ARHGEF25, LDLRAD4, CACNB3, IL20RB, KCNJ8, H1-0, LRRN4CL, SLC2A12, DNAH12, NAALADL2, CEP70, CHDH, NFKBIA, TAC4, C3orf49, IGF1, OSCAR, ANKS6, SASH1, PPAN, EFHD1, NOB1, PIK3IP1, RTL10, BSN, SHANK2, PDE4D, VPS45, C1orf122, PDZRN4, ZBTB18, PRDM1, SRSF6, NCDN, MMP14, ATP5MK, DPH1, NPAS2, PBX4, SLC4A3, HSPB7, RAB11A, ATP1B1, CYB5D1, NAA50, ZZEF1, ACSS1, FCRL2, JAML, FIBIN, ANGPTL1, MAPK10, USP40, TATDN1, IL11RA, KCNJ10, MCC, HEBP2, CD274, HDAC4, KLF11, AGTR2, DLGAP4, TECTA, ENPP1, PITX2, DUSP7, SCAMP1, FHDC1, MSL3, NAPG, VIM, ZIC2, GREM1, WNT9B, CCL28, CACNB1, DIAPH1, RRBP1, STAT3, PTGER2, IFNB1, PRCC, RGS2, TAGAP, MAPK4, LYG2, XPNPEP1, ENPP2, ABR, GADD45A, CYB5D2, NUCLEOLIN, CTTNBP2NL, CRAT, RNF19A, GSTA4, KRTAP21-2, TCF12, PHTF1, CREM, ARRDC3, WIPF1, CITED2, POU3F4, KLHL41, TBC1D8B, GAPT, HYAL3, ATRNL1, LOXL1, SGK1, RCC2, TINF2, GSK3B, RIBC1, WDR47, TPM2, HSD17B12, UBE2B, ADAMTS17, GRIN1, EN1, C1RL, ATXN10, PRG4, LDHAL6B, GTF2E2, MAPK6, PARP8, SFPQ, MTX2, SAYSD1, THAP9, EIF1, SERPINC1, TNFRSF1B, GLS, BMPR2, MCU, UBE2U, CALU, DYNLT5, ZNF407, FANCB, OLFML1, CASK, UBE2H, CDK11A, TTLL7, SMARCE1, ARHGAP20, BLCAP, PIK3CD, TRPV1, SRCAP, EBNA1BP2, TSC22D3, CD82, ARHGAP8, UGT1A6, IL17B, ZNF436, JDP2, MLLT11, UPP2, EFNB3, NUDT3, MOSPD2, CLVS1, EBF2, CLEC1A, LCA5, SIK2, ATXN7L1, ARAP3, FOXP1, STX7, ANGPTL2, GALNT7, HOXA11, FCHSD1, COL2A1, WNT1, PER2, FDX1, CCNT2, C21orf91, CCN2, BMP5, BCL9L, LSAMP, FARS2, ZNF282, BAHD1, ARHGAP6, MGAT4B, ARAF, FGD4, APLP2, DNAJA1, SMIM43, ASPA, ARCN1, TGIF2, OSTN, MARVELD2, PNKD, CDH6, OTUD7B, NSG2, JAG1, PKP4, TP53, NDUFA3, PPP2R5D, CTAG2, IRX5, PDE1B, RASL12, AJUBA, HSPH1, NEDD4, ANKRD36B, MAFF, SENP1, PCSK5, LIMS1, ZNF563, PHF21A, NUDT2, KCNQ5, CDK2AP1, GPR22, TCF4, PIGB, EVA1A, HAPLN1, SEMA6D, MIER3, SVIL, CLMB, ADCY4, HTR7, ETS2, ANKRD17, SLC17A6, WWP2, TAB3, REST, APOM, MXI1, PGS1, DKK2, UBR3, POU4F2, MCOLN3, TTLL6, RNF6, GHR, APOD, TRPS1, MCAM, TNXB, PIGW, UCK2, GABARAP, MYH1, SPAG6, HEPACAM, WDR5B, MEF2C, MSH5, STX16, JADE2, PCF11, SPATS1, NFATC1, BCL9, NRIP2, NFIL3, ZIC4, CAMK2G, SLC30A7, HAND1, RTL3, RCN3, NONO, RETN, KIRREL3, PITPNC1, LRP1B, S100A8, RNF152, CUEDC1, RABGAP1L, RBFOX1, CAST, AMPH, UHMK1, PYM1, HOXB1, PHOX2B, BHLHE22, TSSK3, DCN, CCDC178, AP4S1, CHRDL1, ZNF675, SLITRK1, MAGEH1, PHACTR3, BPIFA1, SHOX2, RBM26, FSTL5, HSD11B1, PTCHD1, OTX1, BOK, ARMCX6, GATA3, MTBP, ST8SIA1, VEGFA, KATNA1, ZNF91, GSN, MBOAT7, HS6ST2, EDN1, ALYREF, MRPL28, UBD, EOMES, KCNJ13, GPR162, JMJD1C, NREP, SLC7A1, KMT2C, TBL1X, UBE2O, ETNK2, GFOD1, MBNL2, TRARG1, CDH5, CNR1, NR6A1, HTR1F, VEGFB, VPS13B, THBS3, CDKN1A, PIGF, PAK5, SLC5A3, RARG, NDST4, KLF8, CADM1, FMOD, TCTN3, PHGDH, CORT, CNOT12, MECOM, SCN3A, WBP1, XKRX, FOXG1, STRN3, KCNIP2, CPEB4, RBKS, ATP6V1A, ARL5A, UCKL1, TSPAN2, SP3, GABRR1, BZW2, PTHLH, LRRC2, IQCB1, KLF13, FCRLA, TACC2, PPP1R13B, CPO, PPP1R10, C6orf62, COLEC12, TJAP1, HOXA4, ATP2C1, GIMAP1, TMBIM6, GLA, USP32, XYLT2, HOXA3, PRKCG, PDE4C, B4GALT5, UBALD2, MRPL30, SSBP3, SELENOI, CREB5, CACNB2, KANK4, CPE, UTP18, CCDC171, RBBP7, IL17RB, ZNF429, PITX3, HPX, DCUN1D3, LSM6, ZFAND5, TMEM108, DMD, CFL2, FRS3, RBM4, SYT10, RIT1, TCEAL7, DAW1, SV2A, COL16A1, ZNF143, CMSS1, PCDHA13, FAM241A, STARD13, REEP6, CASKIN2, ITGA2, P2RY1, WNT4, APOLD1, MEPCE, GRB10, MCF2, PLAG1, GRM3, HIGD1A, CYP2D6, TMEM117, FCER1G, TNFRSF8, PFDN1, ABL1, FGL1, ELMOD1, TRIM63, EIF4G1, ALDH1A1, STMN2, ZBTB37, MAB21L3, TRIM46, DTX3, SRC, S1PR2, BMP2, NKX6-1, ITGB8, CACNA1C, SLC16A1, EXOSC9, CHM, MTSS1, BMP2K, RAB38, EBF1, NFKBID, REPIN1, POU4F1, INO80D, TAB2, RBMXL2, ATP6V1G1, FOXP3, TSPAN5, ACKR3, RGS3, NKRF, NOG, MARCKS, KCNJ14, ZNF827, TSHZ3, CDK17, OVOL1, PCMTD1, STXBP1, FN1, DHX40, CD86, UXS1, RILPL2, YRDC, SGIP1, PRMT5, OR2C1, GPR150, TEAD1, IL22RA1, LIX1L, PCDH17, UTP14A, PRICKLE4, TMEM9B, PSMA8, TMEM163, FHL3, NRG1, EHMT2, ENPP3, HOXA7, SPAG9, OVOL2, NXNL2, CDK8, SRSF1, C8orf34, EML4, CHST11, CHN1, PLEKHN1, IP6K2, LMOD1, ZNF532, MRPL13, RSPRY1, GPHB5, FNDC9, SKP2, ATP5PD, TMEM126B, RPL13, FHL5, PCDH8, CCDC71, GPR42, SH3BGRL2, RORA, TFAP2D, RPA3, PPP2R3A, KLHL4, FABP2, ITGB1BP2, MEIS1, PRKAG2, GARRE1, RAB3IP, HTR3B, DDX17, MAB21L2, C1GALT1C1, FAHD1, NR3C1, OLFML3, RAI2, DSTN, SLC9A7, SNCAIP, MRPL45, TRPM3, AMD1, AGPAT4, TLL1, ZBTB5, PPFIBP1, RAPGEF6, SH2D2A, TNS1, EIF4H, H2BC21, CDK11B, HAS2, TBX20, SNX2, DLX1, CD84, PAGE4, GCNT2, MRPL37, CLDN15, CDIN1, FLNC, GLRA2, ASPN, PPM1D, TMEM164, SULF1, GADD45G, FAM81A, LRRN3, COL1A2, HOXD10, PIM1, OMD, TEX15, STN1, POGK, FGF13, RASGRP4, GDPD5, PDK2, GPER1, ZNF768, WASL, LDB3, R3HDM2, ZNF503, TNFSF11, WDR81, KCNE2, PIGN, PLEC, PLAGL2, INPP5E, TAL1, AKR1B1, ATP2A2, RAB8B, CXCR5, COX4I2, RASGRP3, ZBTB32, ZNF445, ATXN1, EXO1, QRFP, NFIB, PPARGC1A, GADD45B, CYP26B1, MAML3, CCDC191, SLC25A37, SRPK2, TIAM1, DR1, RHEBL1, TBCD, NR5A2, NSUN6, EXT1, ASB11, ELK3, ZNF644, CNTFR, HMGN3, LMO4, PVALB, ZC3H11D, NGF, NDUFB9, CTBS, SERPINB7, RBMS2, TM2D2, EXTL2, RAP2C, GPX1, SOX5, SMURF2, ITPR1, ABCD1, NCKAP5, CALM1, FYB1, EMILIN3, SDCBP, RASSF8, FCAMR, ACBD3, SOBP, SLC71A1, FLRT3, NRAS, FGF17, CDCP2, SYNC, YME1L1, ZIC1, NPHP4, WRAP53, HSD3B7, VPS11, CSPG4, GNGT2, KRT32, NOTUM, PTOV1, HTRA4, ANAPC11, ABI3, PABIR3, RBM48, NFATC2, CTNND2, RHOA, CXCL10, FBXL19, NRK, PHEX, FOXO4, PIP4P2, NKX2-2, HAND2, TBX2, MAP3K8, PDCD4, GDAP1, DCLK1, TGFB3, TP53BP1, LAG3, TJP2, ZDHHC18, CCDC80, IL16, SLA, SEMA6A, PPP1R1B, WBP4, IGFBP5, CCIN, SOAT1, DIPK2B, NEURL1, PGAM1, ISG15, LAP3, ZNF622, PTK7, ZNF354C, TSHZ2, OPHN1, PDE3B, HIC2, EDA, GRIA3, CREB1, KLHL13, GPR135, NSRP1, CRIPT, GRWD1, GPR119, TAFA1, SLITRK2, PREX2, GPC3, NMNAT2, PRKCH, ADAMTS2, PRRT1, ADAMTSL3, ZNF547, RARB, ZNF362, MYO9A, MAP4K4, DNMT3B, TEK, WDR27, DHX37, ESPN, NMD3, FRMD6, INHBA, SHC1, ADD3, PRRX1, NTF3, SERPINI1, SRFBP1, IL9, BAAT, HNRNPH2, SNX25, CFAP53, ID3, FMR1, ATP6V1F, RIPOR2, PHF6, FANK1, ZNF654, VAX1, PDZD2, VIT, ACYP2, SRPX, HOXC4, SIAE, HOXD3, TFAP2B, CLDN17, SOHLH2, MLLT3, WBP2NL, POMC, SKA2, KIF21A, RNF182, MANF, DNAJB7, PEX16, RANBP3L, PNOC, FGF16, DCAF11, USP2, ANGPTL7, FTHL17, CTDSP1, CHL1, CD200R1, DPF2, LGSN, CALCRL, IL6, ADCY10, NR3C2, SFRP4, KSR2, DDR2, CD27, HOXA1, PRPF38B, EPYC, C4orf36, ABCB7, VGF, TFE3, HS6ST3, PDK4, DLC1, ZNF711, COPZ1, SPARCL1, SPRY1, RWDD3, PKP3, KHDRBS2, ERRFI1, SLC25A13, TMEM187, TMPRSS2, AIG1, GPR107, MARCKSL1, CUL3, ELAVL3, F9, MIB1, SMPDL3A, SLITRK3, DOCK9, HAO2, SMTNL2, CACNA2D3, CDH20, TBL1Y, GRK5, SDC4, SPRED1, DBN1, ARF6, NR4A1, GYPC, KIF3C, PAK3, DZANK1, CELF4, HS3ST3B1, MITD1, KCNA1, SPINT1, RIN1, COA3, LPL, BBS4, EPHA2, SH3KBP1, PTPRA, VCP, AP3D1, HECTD2, TRIB2, IMPA2, TMPRSS11F, TPI1, STX4, MYL3, SFTPD, SERTAD4, NTRK1, FOXE3, GPR173, TBXAS1, DCLK2, CEP120, SP1, AKTIP, MAP1B, CLDN19, CLCN3, C1orf21, SGCD, LIF, SOX11, TIMM9, PNLIP, ZNF521, NR4A3, CD40LG, MYF5, C1QL1, HOXB4, ACMSD, SSBP2, VGLL4, HOXB6, AMOTL1, DLG2, FGF14, ZNF385A, RXRB, SEMA3A, ACE2, SERPIND1, LAMB3, POGZ, RIN2, DDX3Y, HDAC6, HOXB3, NR1D1, PAQR5, RNF43, AP1G1, IER3, LRP6, GAD1, ASB5, ESR1, TNFAIP8, AARSD1, KLF7, CNIH1, KLF12, RASSF2, ARHGEF2, VN1R3, SYT4, NCOA3, FBXL20, OMA1, HSPA4L, BARHL1, MTF1, STOML2, FGF10, NIN, ANKHD1-EIF4EBP3, LSM12, CNTF, CCDC18, WAC, FJX1, PRR11, CDH16, SPINK5, PDK3, HOXD8, HCN1, CKS1B, HGF, BABAM2, DPF3, CD79B, SMC1A, CALN1, ZNF800, DCDC1, KRT17, EHBP1, PDP1, EGF, MED26, XK, LTC4S, ZBTB2, ZNF138, RCAN1, DAB1, GPR85, LRP2BP, RELCH, CSNK2B, VAMP8, HYAL2, SLC6A12, RBMS3, TRDN, ST6GALNAC3, PRELP, SALL3, BCAR3, ZNFX1, CIMIP6, RPS10, PSIP1, CCDC141, VSNL1, H2AC21, DAAM2, HNF4G, SEPHS2, CSRP3, AEBP2, CD74, FXYD6, NAA80, CPA2, NLK, MEOX2, SOX10, NTN5, ORAI2, GPAT3, INSRR, SYNCRIP, VAMP5, ACACA, MRTFA, ZNF485, DCUN1D4, ANKRD42, HNRNPC, ZFAND3, SCRN3, LRRTM1, GRHL3, AREG, SBF2, NKAIN3, RUNX1T1, CACNG2, VWA2, NAP1L5, DNTT, ZEB2, POU3F3, GABRQ, NDUFS4, RGS1, SERPINI2, UPF2, MLH3, VAC14, CALD1, AGO3, DCTN4, NTNG2, SUPT16H, PDE4B, PTPRZ1, CDC5L, PAMR1, RESF1, MAN1A1, MME, PLCB1, ZNF384, DEPDC7, OR1E2, RND2, RPL41, HOXA9, RFTN2, PRKACA, RDH11, COMMD10, ANKMY2, STMN1, SLC4A2, NRDC, ST8SIA4, VGLL3, KCNA5, ETV1, KRTAP4-1, ADM, KIAA0825, NFATC4, GMIP, FAM76B, CTDSPL2, EDC4, SLC25A4, S100PBP, FXYD2, TEC, GLS2, RPS6KA3, MED13, ACO1, CFAP161, WNK1, KLF5, WNK4, TNF, CALCR, CDC42SE1, UBE2E1, COL25A1, A1CF, MID2, BHLHE40, MAB21L1, DAB2, FBXL14, GDF10, THOC6, SPRY2, MLIP, SOX9, BEX3, IL2RG, FGF6, GLDN, BTBD9, TYR, CNTNAP2, ERG, FAM110D, SLC7A8, SLK, ZIC5, MRC2, MC5R, ELF5, SLITRK5, BMX, MRPS6, PFN2, MIDEAS, PAX1, KCNA2, NANOS1, ABCD2, NUAK2, PDLIM3, FAM110A, CLCN2, GABRA6, ATP1B4, ERBB4, DDIT4L, ADGRV1, NDRG2, OPCML, TMEM88, MGP, ANP32A, CPEB3, CHODL, PIM2, ID2, SLC25A12, TIGD2, TUBA1A, FFAR3, TNPO1, LTF, CNIH4, RHOB, TRPC4AP, IGFBP7, IL6ST, CELF3, KLHL9, IRX6, ECEL1, MRGPRF, SEMA4C, USP5, FGF8, TMEM97, WASF1, FAM107B, SGO1, TRERF1, DIDO1, RAB30, DIO2, RAX, CHRNB3, NSUN4, NFKB2, GABRB3, YPEL5, ADAMTS4, CNOT8, FBXO11, JPT2, PLXNB1, CISH, SEPTIN9, FAM43B, ANTXR1, GCAT, DNHD1, SOFU1, MTX1, LOX, ATP1B3, MDFIC, PDCD6, HESX1, PYGB, HOXD4, ARID1B, RASEF, C6orf47, TPM3, HAGH, SNX12, DEAF1, DIS3L, HOXC5, STC1, MAP7, STARD10, ADAMTSL4, KMT2D, EXD2, KCNMA1, DYNLL1, C1QTNF3, FFAR2, ZFAT, LGALS1, GNAS, PCDH12, BCL6, CDK9, CCNC, TYMP, ZBTB10, LASP1, TFAP4, KRT14, RBM14, CREBZF, NAV3, DNAAF11, IRF4, ATG2B, H3-3A, HNRNPH3, SLC44A3, KRTAP11-1, SMYD2, LTBP2, CAVIN1, NDUFS2, TNFRSF19, MAML2, ZFP2, TMEM35A, TAC1, KERA, EPCIP, UCN3, LDHB, ADAMTSL1, COLQ, TGFB2, TEDC1, XBP1, CFAP47, ACVR1, EGFL6, CHST9, EIF3J, CDC42EP3, SPTLC3, IDH3B, PPP2R1B, PPP4R4, MAN1C1, HLA-B, PRRG4, SH3RF1, TMTC2, SEPTIN7, GPR101, SIX3, GNAO1, LYZL4, DOCK3, GATA6, MTF2, PSMC3IP, SLIT3, PMP22, PAK1IP1, C2CD2L, KBTBD12, PLPPR1, AKT3, PLAC1, HOXA2, BTBD3, COL12A1, TRMT9B, IL1RAPL1, CCDC148, LRRC75A, NOL4, NOS1, UBE2Z, GATA4, RACGAP1, YARS1, TMEM62, TINAGL1, RAB7A, ITGA7, NAB2, SERINC5, YAP1, IL4, ENSA, CRK, AFF3, SEMA4D, HDHD3, SIX6, MARCHF1, TMEM37, MDH1, CNTN5, IL22, ABHD5, STAC2, ZC3H10, STIP1, ATP1A2, SMPD1, LGALSL, CMTM6, KCNQ4, PCDHGC3, RASGEF1A, PSMA1, PEX1, SLC39A7, ID4, E2F3, BEND7, PACSIN2, SLC43A2, SNAP25, TNFAIP1, SLC16A6, NUP210L, FOXD3, CAMKV, PRSS12, ASPH, HS1BP3, DGKZ, IFNG, HOXA10, IL18R1, LMO2

Column: mmc6.xlsx-Sup_Fig5A_genes_list-Genes_with_following_MEF2_motifs_around_their_TSS_CTAWWWATA_RSRFC4_Q2_MEF2_Q6_01_MEF2_03_MEF2_02_RSRFC4_Q2_from_GSEA
Caption: Table S6
Genes (619): RTL3, MRPS23, GET4, OTUD7B, PTCHD4, ADAM23, DGKI, EFHD1, PPM1B, SLC44A1, MYOM2, RASGRP2, TPM3, ATP2B4, KLHL41, GPR27, TUBA4A, SMARCA1, SLC12A5, MEOX2, PPP2R3A, FAP, HRC, PTCH1, AMMECR1, CD180, BZW2, TMEM127, ADK, GRIN2D, DALRD3, FBXW11, SPMIP6, LRRC8C, TBPL1, VXN, ARHGAP36, ASB16, LBX1, CDC42EP3, THOC6, LRMDA, FBXL22, PDLIM1, ERG, PTPN1, TRAK2, FBXO11, RBFOX1, MORC4, H2AC1, PLPP7, H3C1, PCMTD1, MAP2K5, ANGPT2, EPC2, NPNT, RTL9, UNC13D, PPARGC1A, ARPP21, ATXN1, TIMP2, SMPX, ASB4, PCDH11Y, GPCPD1, RFX3, IFNB1, HOXB7, HOXA3, NEIL3, TRIM55, RTBDN, RASGEF1B, CDK8, ST6GALNAC5, GRIN2B, PATE1, S100A4, ITGB3BP, HIPK3, AQP1, CCDC91, HJV, CNPY2, ARR3, DCTN1, WBP1L, CYP26B1, MIA2, SLC16A13, CPNE7, KY, PER1, PANK1, CSRP3, YJEFN3, COL1A1, DNAJA4, HLX, TRDN, PACS1, CORO6, KLB, CDC42EP2, VCPKMT, HSPB1, EGR2, MYL1, NBEA, CAPN3, FGF12, WBP4, SIK2, ATL2, LIF, GPR153, MYLK, ZFPM2, DIRAS1, KCNQ5, TNNI2, ADCY2, NRXN3, HES1, PTPRO, CASK, RHOQ, GRK7, KCNJ9, RNF145, TRIM63, AARSD1, COLQ, RAP2B, GATA4, SCN4B, CCN2, NDP, IKZF2, KRT28, RUNDC1, SEMA7A, RHOBTB3, TGFB3, DRD3, SCUBE3, SYNPO2L, PATZ1, CHN2, CASQ2, PRRX1, ARHGAP26, TYRO3, ADAMTS12, TSPAN13, USP13, MITF, HDAC9, NFIB, NNT, NEK2, CELF4, POFUT1, ADAM11, TOB2, CNTN1, STRADB, B4GALT1, RAB2A, SLCO2A1, SIPA1L1, XIRP1, DLG2, ANKRD23, CKMT2, ENO3, ARMCX6, PLEKHA6, CNMD, MYL2, ZC3H10, TRIM8, TRHR, ATP2A3, SLCO3A1, LARS1, AK8, TSC1, BAMBI, H1-6, FXR1, GABRB3, KRT77, ITGA7, SCML1, TNNI3, THAP12, CLRN1, RPP38, STOML2, KLF14, ESRRG, NDRG2, H1-2, HOXB4, MYF6, SPTB, ZIC4, ZDHHC24, CAMK1, GIT1, FILIP1, RAP2C, IAPP, PPP1R3D, CUL3, JCHAIN, ADAMTSL1, ABRA, SLITRK4, OGN, PDGFRA, MLLT3, RCOR1, CACNG3, RFX4, ARHGEF38, PLSCR4, ACTN3, HAPLN1, ZNF385B, CA7, STAG2, TLK2, PTGR3, NFAT5, CELA3A, MYH8, ZFHX3, KTN1, SV2A, LGALSL, GSC, NOG, AOC2, FGF6, MYOZ2, FGF13, MCU, XK, AMD1, ZNF143, NTS, NR2F1, TNNI1, RHOB, NIPBL, SLC9A5, LYN, CLCN1, BNC2, CD24, RERE, POU4F1, HAS2, SLC26A6, DKK2, SLC32A1, ARK2N, DCAF17, NR4A1, FAM81A, AAK1, ITGB1BP2, SMIM8, STAU1, DTNB, RNF207, TPP2, DKK4, LMCD1, RGS3, AKAP1, CBLN4, KCNN1, IRS1, ATF3, CKB, LHFPL1, RASD2, ASPH, OPN3, METTL8, KPNA3, NFATC1, USP2, LRRTM4, TLCD5, MFGE8, CACNB1, HS3ST5, CASZ1, LRRC39, PURA, STAC3, LRRC2, FAM117A, ETV1, SPACA9, JAZF1, COL8A1, SHANK2, GAN, CIAO1, SLC6A13, EEF1AKMT1, POU3F4, ADCYAP1, MGAT3, MBOAT2, MYO9A, PYY, CARTPT, LPAR4, ATP1B2, GCG, GPC4, USP47, SSH3, ITGA10, S1PR1, TP63, EMB, ELK4, STBD1, HIVEP1, SMARCA2, CKM, MAB21L2, NREP, PAK6, MOSMO, SPIB, TPBG, TPM2, PPP1R3A, IGSF21, ALDOA, NME5, EYA1, MYH6, HBEGF, HOXD4, DST, SYTL2, PCDHB1, MGST3, WFDC1, TWIST1, PI15, LUC7L, ARHGEF37, SOX5, PPP1R16B, CASQ1, TRIB2, SLC29A2, GABRB2, TRIM33, FRMD4A, IGSF9B, DES, FGF16, PITX2, SNAP25, KLHDC8B, CSDE1, TSC22D1, MYL3, ELAVL4, STAC, CREB1, PCDH9, RETREG1, TUBA4B, SSPN, CPEB4, TCEA3, SGCD, HIPK1, DZIP1L, NELL2, LUZP1, SCN3A, SLC8A3, TSPEAR, ACTC1, MYOG, SNCAIP, RGS9BP, BMAL1, MACO1, EEF1A2, GABARAPL2, CFL2, GPM6B, SLC2A4, PAX3, MYH4, FBXO40, HIBADH, PRDM1, TMEM255A, GAL3ST3, BCL9L, KBTBD8, LSMEM2, B3GLCT, COL10A1, CACNA2D3, MYOCD, SLC25A34, TNNC2, MEF2C, H2BC1, ALPK2, ESAM, ZBTB18, CNTLN, IGF1, NFIL3, MB, SH3GLB2, HPGD, DBNDD2, MYOZ1, GYG1, CUX1, TRPM4, ADGRB3, EPHX4, LZTS2, TMEM71, IL10, TNNI3K, VEZF1, TAF5L, LRRTM1, INPPL1, ANGPT4, DYRK2, SDHC, C10orf71, MIEF2, HAO1, REEP1, TTYH2, PDE6D, CTBP2, TTC17, FOXP1, CRTAP, MYH3, ASPNAT, GPRASP3, SLAMF1, AHNAK, TSPAN14, SLC12A8, ARL6IP5, TNNT2, DMP1, P2RX5, NEDD4, MUSK, TMEM182, FGF4, PMEPA1, CLDN14, NPTXR, LIX1, MYBPC2, MID2, GNB4, PPP2R2A, FOS, PDLIM5, LOXL4, POU4F2, KRT222, CYP2E1, KCNJ2, JMJD1C, ZHX2, FOXP2, RIMS2, MAFA, AMPD1, MID1IP1, TFB2M, PHOSPHO1, ZFAND5, LYPD1, PABPC4, SCAI, RIPOR1, SLITRK1, DMD, IKZF3, PRKAA2, VSIG1, TMEM117, WIPI1, EIF5A, HSPB3, PCDH11X, SMYD1, MBNL2, PDZRN4, SOX9, BNIP3, ARAP2, PHKA2, PIK3R3, PCBP2, ITSN1, HS3ST2, NR0B2, ART3, RRAD, MYH2, ANKMY2, GRB14, ZC3H11A, H4C1, H1-1, CARNMT1, CTNND2, TRMT10A, SUPT4H1, RPA3, COL13A1, TEF, ZNF362, HDAC7, CPT1B, DPP10, NCAN, PALLD, INPP4A, KCNA7, ADGRD1, ELMO2, HS6ST2, ATP1A2, UBXN10, DPYSL3, THBS2, ASIC2, PLAGL2, ARHGEF15, CNST, FITM1, IL4, HOXA11, TNNC1, SIX1, ADCY6, SIX3, NLK, EXTL1, AKR1B1, ADRA1A, SLC25A4, NCOR1, RBMS3, RALY, JUN, AP3M1, STC1, ESR1, RARA, MAT2A, HOXC4, GPR157, SLC26A9, HCFC1R1, HDAC4, TBR1, SLC7A1, RASGRP3, LRRC20, PRX, RASGRF1, ART5, FGB, DYRK1B, PVALB, TRPS1, IL25, GPBP1L1, SIK3, CD36, SLC30A1, DLL4, ACTA1, TNFRSF17, KLHL40, SMAD3, GPER1, EPHA7, ABLIM1, PRKAG1, RHOBTB1, NDUFAF3, GPR85

Column: mmc5.xlsx-54JIB-04genes_w_GATA4_motif-GATA4_Q3
Caption: Table S5
Genes (251): COL15A1, ATP2B3, HIRA, CXCR5, SEPTIN9, SP6, WFIKKN2, MARCKSL1, CPLANE1, CSN2, LIX1L, LAMTOR1, LBX1, B4GALNT1, CHRM1, YWHAG, JARID2, ADGRB2, NPPB, NOS1, ARHGEF2, LYVE1, GRM1, LHX6, MEIS2, TNFRSF19, PI15, PIM2, ZIC1, NKX2-1, NEDD4L, TRERF1, SEMA3A, LHX4, HOXA7, BICDL1, POU4F2, RFX5, ARPP21, PIP5K1B, TRPC5, ADGRL1, ZNF366, POFUT1, CLDND2, SOX2, BEND4, TMEM88, C6orf62, ZC3H11D, LSM12, EGFL7, PARP8, MAZ, CARF, MYOT, MRPS18B, SLC8A3, PA2G4, DLG2, AKAP6, LENG9, EVX1, MEIS1, STAG2, AMOT, KCNQ4, FSBP, HOXA3, MYB, CTNND1, LRRTM4, COA3, PHF21A, ERF, PPP1R3D, CHN2, IKZF2, E2F3, NR2F2, LIF, POU6F2, DMD, VGF, CBL, PNMA1, BTG2, PCYT1B, TLN1, PRKAG1, MAP3K20, SCUBE1, HOXC11, HOXC4, CCDC138, PLAG1, RAPGEFL1, IL10, PPARGC1A, KRIT1, HOXD3, SMC1B, CAPN1, OTX2, HOXB2, NDP, PLAGL2, PLSCR3, FNBP1L, RIBC2, TNRC6A, ANKRD28, SLC71A2, FGF16, PURA, KLHDC8B, LIFR, SSBP3, ETS1, DGKA, ZBTB18, TOB1, SMARCE1, SOX5, GPX1, ACTN1, RTKN2, TSHZ2, TMEM164, MIDEAS, IL4, ZNF462, GPHA2, FCGR1A, GPR173, LHFPL1, CRYAB, LNPEP, CREB3, SH2D3C, NEUROG2, NEXN, PYM1, LMO2, MYRF, DSG4, ZNF654, PCDHGA5, GTF2A1, FOXD3, PTMS, HSPB2, ZIC4, NNAT, SLC35A1, ASB3, LMO3, SLC25A28, BMP4, FCRLA, TMEM154, MBNL1, VEGFD, CXCL6, ELAVL2, PTCD3, CELF4, SMAD6, PLXNA2, ATP12A, WNT16, SOSTDC1, DNAH17, STC1, HHIP, FAM53B, POLR1A, PPP2R5C, CNTD1, SLCO5A1, OLIG3, CXCL5, DLL4, SCN3A, ZEB2, SLC26A9, ALDH4A1, SLTM, RHOG, TFDP2, AMD1, MID2, NFKB2, TFAP2D, EGR3, CNTF, EBF1, TOMM20, ID2, UBE2D1, JADE2, HINT1, FAM217B, LIX1, SF1, GPR21, TPT1, DDX17, TMEM178A, ATP2B4, ZNF521, TMOD3, NRP1, ALK, HMGN5, TMEM71, TEX9, ERLEC1, RBM14, AUTS2, ECT2, PDE4D, VPS11, CNR1, CPEB4, HTR2B, SRSF8, LRRTM3, RASAL2, TCF7L2, PCF11, CXXC5, FGF23, ETFB, OVOL1, CCM2L, SNX20, PSEN1, CHCHD7, GPC6, TMEM100, BCL6, SREK1, RUNX1T1, ESRRG, FST, BNC2, RGS1, SLC16A6, ARF6, FOXP2
